Paper: PMC12796024
Gene lists read by software from the paper's tables and supplementary files (Rummagene). Names were converted to human gene symbols, whatever the organism studied; row order is not kept.

Column: 12672_2025_4214_MOESM1_ESM.docx-0-Gene
Genes (7): BAX, BCL2, CASP3, CASP8, CASP9, GAPDH, PARP1
